Paper: PMC8460590
Source: Rummagene, which extracts columns of genes from supplementary tables. Genes are given as human symbols even where the study used another organism, and not in the table's order.

Column: 43440_2021_290_MOESM1_ESM.docx-0-P_value; 43440_2021_290_MOESM1_ESM.docx-0-RQ
Caption: Supplementary file1 (DOCX 15 kb)
Genes (30): ABCB1, ABCB11, ABCC1, ABCC2, ABCC3, ABCC4, ABCG2, CYP1A1, CYP1A2, CYP2B6, CYP2C19, CYP2C8, CYP2C9, CYP2D6, CYP2E1, CYP3A4, CYP3A5, SLC10A1, SLC16A1, SLC22A1, SLC22A3, SLC22A7, SLC67A1, SLCO1B1, SLCO1B3, SLCO2B1, UGT1A1, UGT1A3, UGT2B15, UGT2B7

Column: 43440_2021_290_MOESM2_ESM.docx-0-Unnamed_0
Caption: Supplementary file2 (DOCX 24 kb)
Genes (24): ABCB11, ABCC3, ABCC4, ABCG2, CYP1A1, CYP1A2, CYP2B6, CYP2C19, CYP2C8, CYP2C9, CYP2D6, CYP2E1, CYP3A4, CYP3A5, SLC10A1, SLC22A7, SLC67A1, SLCO1B1, SLCO1B3, SLCO2B1, UGT1A1, UGT1A3, UGT2B15, UGT2B7

Column: 43440_2021_290_MOESM3_ESM.docx-0-Gene_symbol
Caption: Supplementary file3 (DOCX 26 kb)
Genes (36): ABCB1, ABCB11, ABCC1, ABCC2, ABCC3, ABCC4, ABCG2, CYP1A1, CYP1A2, CYP2B6, CYP2C19, CYP2C8, CYP2C9, CYP2D6, CYP2E1, CYP3A4, CYP3A5, GAPDH, GUSB, HMBS, PPIA, RPLP0, RPS9, SLC10A1, SLC16A1, SLC22A1, SLC22A3, SLC22A7, SLC67A1, SLCO1B1, SLCO1B3, SLCO2B1, UGT1A1, UGT1A3, UGT2B15, UGT2B7
